Source: Rummagene, which extracts columns of genes from supplementary tables. Genes are given as human symbols even where the study used another organism, and not in the table's order.

Genes (5): VEGFB PGF VEGFC VEGFA VEGFD
Column: gi-23061-Supplementary-Table-2.xls-Suppl_Tab_2-Supplementary_Table_2_Univariate_cox_proportional_hazard_ratios_of_VEGF_family_genes_according_to_gene_expression_across_33_cancers

Paper: PMC10788353
